Paper: PMC8687632
Gene lists read by software from the paper's tables and supplementary files (Rummagene). Names were converted to human gene symbols, whatever the organism studied; row order is not kept.

Column: ijgm-14-9887.nxml--Description
Caption: of IRF7 was positively associated with the expression of most immune biomarkers in STAD (**Table 1**)  Correlation Analysis Between IRF7 and Gene Biomarkers of Immune Cells in STAD (TIMER)CorCD8+ T cellCD8BT cell (general)CD3ECD2B cellCD79AMonocyteCD115 (CSF1R)TAMCD68IL10M1 MacrophageIRF5COX2 (PTGS2)M2 MacrophageVSIG4MS4A4ANeutrophilsCD11b (ITGAM)CCR7Natural killer cellKIR2DL3KIR2DL4KIR3DL1KIR3DL2KIR3DL3KIR2DS4Dendritic cellHLA-DQB1HLA-DRAHLA-DPA1BDCA-1 (CD1C)BDCA-4 (NRP1)CD11c (ITGAX)Th1STAT4STAT1IFN-g (IFNG)TNF-A (TNF)Th2STAT6STAT5AIL13TfhIL21Th17IL17ATregCCR8STAT5BTGFb (TGFB1)T cell exhaustionCTLA4LAG3TIM-3 (HAVCR2)GZMB
Genes (32): CCR7, CCR8, CD2, CD3E, CD68, CD79A, CD8B, CTLA4, GZMB, HLA-DPA1, HLA-DQB1, HLA-DRA, IL10, IL13, IL17A, IL21, IRF5, KIR2DL3, KIR2DL4, KIR2DS4, KIR3DL1, KIR3DL2, KIR3DL3, LAG3, MS4A4A, STAT1, STAT4, STAT5A, STAT5B, STAT6, STIM1, VSIG4
